Paper: PMC10976765
Gene lists read by software from the paper's tables and supplementary files (Rummagene). Names were converted to human gene symbols, whatever the organism studied; row order is not kept.

Column: 13287_2024_3706_MOESM1_ESM.pdf-3-gene
Genes (40): CLU MDK ARHGAP22 WNT5A CXCL1 CHI3L1 RPS11 CRABP2 HMGA1 POSTN TUBA1B SDF2L1 RPL23 ITGA2 PLAU CXCL8 QPRT TGFBI JUNB RPL37A S100A4 TFPI2 RPS27 ANGPTL4 DCN CXCL6 IGFBP3 RPL13A CTSL RPS20 PHLDA1 ATP5MC3 MLLT11 RPL27A RBP1 SPON2 FBLN1 ALDH1A1 RPS2 TMEM158

Column: 13287_2024_3706_MOESM1_ESM.pdf-4-C1R1
Genes (32): PTTG1 TAGLN PAPPA SERPINE1 TGFBR2 H2AZ1 GREM1 MYL9 PRNP ANXA1 RTN4 PLOD2 UBE2S TLN1 CCN2 SMURF2 CDC20 DNAJB4 F3 SERPINB2 TPM1 ATP2B1 THBS1 RGS4 SERPINE2 ACTA2 TUBB4B STMN1 CCNB1 C12orf75 DAB2 FRMD6

Column: 13287_2024_3706_MOESM1_ESM.pdf-10-CCL11; 13287_2024_3706_MOESM1_ESM.pdf-10-ENSG00000172156
Genes (33): CCL7 CCL20 CCL19 CCL3 CCL4L2 CD160 CCL23 CCL21 CCL5 CCL16 CD19 CCL2 CD1E CD247 CD163 CCL25 CCL18 CCL13 CCL26 CD14 CD1C CCL17 CD1B CCL24 CD209 CD1A CCR2 CCL4 CD244 CD274 CD1D CD180 CCL8

Column: 13287_2024_3706_MOESM1_ESM.pdf-11-NLRP3; 13287_2024_3706_MOESM1_ESM.pdf-11-ENSG00000162711
Genes (47): ORAI1 PGLYRP4 NLRP9 PARP14 PLD3 NLRP6 POLR3D PGLYRP1 POLR3A PLA2G2F PIBF1 OPTN NLRP4 NOD1 NONO PLD4 NUDCD1 PARK7 POLR3C PLA2G2A PIK3CG PGLYRP3 PGLYRP2 PIK3CD NR1H4 OAS1 PAG1 NLRX1 PML PADI4 PCBP2 PLGRKT PLA2G2E OTUD4 OAS3 POLR3E PDCD1LG2 NOD2 OTUB1 OTUD7B PDCD1 OLR1 POLR3B OASL PARP9 OTULIN OAS2

Column: 13287_2024_3706_MOESM1_ESM.pdf-12-PRKCB; 13287_2024_3706_MOESM1_ESM.pdf-12-ENSG00000166501
Genes (32): RAET1L RNF125 RIOK3 REG3G PTMS RAET1G RNF19B PRKCQ RIPK1 PTPN22 PSMB9 RARRES2 PRKCZ RAET1E PSMA1 PRKD1 PRKCE PSTPIP1 RBM14 RIPK2 PYCARD PSMB8 REG3A PRKD2 RNASET2 RNF166 PRR7 PSPC1 PTK2B PRKDC RNF135 PYDC2

Column: 13287_2024_3706_MOESM1_ESM.pdf-13-Unnamed_0
Genes (51): ITGB1 COL6A3 LUM PTX3 ATP2B1 MT-ND1 MT-ND3 MT-CO1 HSP90B1 HLA-C B2M IFI6 BST2 COL5A2 HLA-B RTN4 COL1A2 COL3A1 COL1A1 CLU MT-ATP6 APP CCDC80 FN1 IGFBP3 CKAP4 THBS1 LOX PLAT HLA-A VCAN MT-CYB CD81 PLOD2 MT-ND2 MT-CO3 MME MT-ND4 COL6A2 IGFBP5 CCN2 DCN RRBP1 TGFBI COL6A1 MT-CO2 CALU TIMP3 CDH2 NRP2 SPARC

Column: 13287_2024_3706_MOESM1_ESM.pdf-14-HSPA5
Genes (53): COL12A1 SCD MFGE8 P4HA2 MYADM PPIB MEST P4HA1 IL6ST FSTL1 VCL DCBLD2 CTSB CCN1 MAP1B PXDN IGFBP7 ATP6AP2 DST THY1 CLDN11 SLC20A1 ITM2B IFI27 CCND1 MT-ND5 COL8A1 CD63 AHNAK LY6E NPC2 GREM1 PSAP SERPINE1 POSTN GRN CANX CALR OLFML3 SPOCK1 TIMP1 LRP1 LMAN1 CALD1 TMBIM6 SERPINH1 ZFP36L1 SEC62 MDK PAPPA IGFBP6 MMP2 P4HB

Column: 13287_2024_3706_MOESM1_ESM.pdf-15-RHOBTB3
Genes (53): MACF1 LEPROT GJA1 LRPAP1 SERPINB2 CTSA FBN1 LAPTM4A CHI3L1 IQGAP1 SQLE CYBA TIMP2 PDGFRA FBLN1 CD44 LGALS3BP ARL6IP5 PDIA6 MRC2 PTTG1IP TLN1 TGOLN2 SPTBN1 PRNP PDIA3 FADS1 CYP1B1 RPN2 MTDH INHBA SSR4 CST3 CRIM1 APLP2 DDR2 SERINC1 LAMP1 CDH11 COL4A2 UGCG FRMD6 COL5A1 FLNA CD9 TMED10 BSG TRAM1 LOXL2 RCN1 ADAM9 KTN1 CD164

Column: 13287_2024_3706_MOESM1_ESM.pdf-16-KDELR1
Genes (55): CADM1 LAMC1 SEC61A1 RGS4 LAMP2 NT5E NUCB2 DDOST DKK1 PNISR TMED9 TM9SF3 SPON2 ADAM12 PRRC2C SERINC3 ACSL3 MYH9 LRRC17 GLG1 CD151 TPBG ERP29 MAN1A1 EIF3A ANKRD11 CLMP PLEC COL4A1 C1R SLC38A2 FKBP10 CCL2 ALCAM F3 DPP4 EXT1 TMEM59 SERPINE2 EMILIN1 CD59 TGFBR2 NRP1 LRP10 PCOLCE PPIC PLD3 MAN2A1 DAB2 GANAB CTSD QSOX1 GPNMB ASPH GAS6

Column: 13287_2024_3706_MOESM1_ESM.pdf-17-NOTCH2
Genes (54): DKK3 UACA MXRA8 CCPG1 MAP4K4 CRTAP SSR1 HSD17B12 MSMO1 HMGA2 C1S PLOD1 TTC3 THBS2 ITGA5 PTN PCYOX1 MYDGF LIMA1 KPNB1 AKAP9 FLRT2 GOLGB1 DPYSL2 ITM2C CREB3L1 ANTXR2 BGN SLC38A1 SOX4 AKAP12 SMURF2 TMCO1 HEG1 FAP DYNC1H1 SLC3A2 SEC63 VMP1 GOLGA4 SEMA3C CD46 STAT1 MCFD2 ACTN1 ASAP1 ISG15 CDKN1A PDIA4 CHPF TMEM200A CCND2 NID2 PERP

Column: 13287_2024_3706_MOESM1_ESM.pdf-18-KLF6
Genes (54): RABAC1 UBXN4 YIPF5 IFITM3 DHCR24 SEC31A ADAM10 TRAM2 SON RPN1 VKORC1 PALLD LDLR ZMAT3 LAMB1 ATP6V0E1 LPP STC2 ATP6AP1 ITGAV FNDC3B OS9 CD248 DHRS3 PABPC1 EDIL3 MARCKS RAI14 SLC5A3 OSBPL8 NFE2L1 ATRX LTBP2 TAPBP DDAH1 SIRAL2 CDC42EP3 DSG2 RTN3 MMP14 EMC7 HLA-E TPP1 SERPINF1 GLIPR1 XBP1 TFRC NUCB1 ITGA2 SLC1A5 FADS2 ARID5B ATP2B4 PRSS12

Column: 13287_2024_3706_MOESM1_ESM.pdf-19-PLOD3
Genes (55): ITPRID2 NTM ITGB5 LPAR1 GAS1 CDH13 FCGRT LMAN2 FLNB IGF2R SULF1 MESD DDX17 ERGIC3 GRINA CYBRD1 JAK1 TCAF1 ABCA1 GDF15 FILIP1L SRRM2 SSR2 SELENOT EGFR MYOF NPTN DNAJC1 FGF7 FBN2 MLEC PGRMC2 SCARB2 COL14A1 CPA4 NR2F2 TXNIP ZEB1 FXYD5 ENC1 INSIG1 ADAMTS1 HEXB FKBP14 AXL PRDX4 PRKCSH CAP1 COPA ZNF106 ECM1 FLT1 CDC50A GOLM2 GNS

Column: 13287_2024_3706_MOESM1_ESM.pdf-20-ASAH1
Genes (55): LMO7 NR3C1 ERLEC1 USO1 HEXA ADAMTS6 SLC16A3 TPR YWHAG RCN3 WSB1 SELENOM FBLN5 AAK1 SURF4 REEP5 SUMF2 ADD3 FAM120A JCAD PCNX4 ATP2A2 HERPUD1 SLC39A6 MMP1 P3H1 TGM2 FKBP9 DEGS1 SEL1L HOXC8 ANTXR1 TWSG1 GLS SELENOS DHCR7 MYCBP2 SDC4 DSE TMEM165 MAP1A CTSZ CLTC WLS MAGT1 NEXN SGIP1 SPTAN1 SIL1 ABL2 SOD2 FGFR1 EFEMP2 ITGA11 COL11A1

Column: 13287_2024_3706_MOESM1_ESM.pdf-21-HTRA1
Genes (54): TATDN1 CCNC CARD19 MIF EIF4A3 DDT CDK6 ARHGAP29 EMC10 DPP7 ODC1 PIN1 GALNT1 IMP3 ECE1 ARMCX3 SRM COMMD8 EIF3K ELOC MTCH2 MEIS2 NDUFS4 JUNB LTBP1 CDCP1 EEA1 GTF2I SSNA1 PRAF2 ICAM1 ATP2C1 RBMS1 CTSK MPHOSPH6 ACTR2 TM9SF2 TMED7 ATP5MF FKBP3 SCPEP1 RGMB TOMM22 TMEM167A ATP5F1D EREG ATP5PO CMTM6 RPL29 STT3B ENAH ELL2 C12orf75 GALNT2

Column: 13287_2024_3706_MOESM1_ESM.pdf-22-NUP37
Genes (55): PSMD13 EMG1 UBE2E3 RBIS RUVBL1 RPL13 ITGB3BP TRAPPC2L PSMG2 ZNRD2 MRPL3 THYN1 DRAP1 UQCR10 MPLKIP SERP1 PYURF BUD31 OLA1 RACK1 COA6 NHP2 SRSF5 TBCB MRPS16 EMC6 VDAC1 SMS RPL18A BNIP3 S100A13 TP53RK HYI ZNF511 RAB34 DBI MRPL50 COMMD4 PDLIM4 RPL11 HINT1 NANS TEX30 PDLIM3 PSME2 MRFAP1 AHSA1 HMGN3 MRPL19 MRPS7 RPS18 NT5C NAA10 TRAPPC4 C19orf53

Column: 13287_2024_3706_MOESM1_ESM.pdf-23-NTMT1
Genes (55): HNRNPF RPS4X ECHS1 SF3B5 MDH2 CDC123 CBX3 GTF3C6 TIMM8B SRA1 EIF2S1 RPL7A CARHSP1 VAPA TMSB4X BTF3L4 RPL35 GLRX5 TMEM126A BTF3 VDAC2 RPS27A CCT4 UFD1 TIMM13 POLR2H HPF1 NDUFA6 MZT2B PRDX3 PHF19 NDUFA8 CCNB2 COX7B MRPL12 PSMC4 UCHL3 EIF4A1 MRPL57 PFN1 RPL19 CCT7 LRR1 NDUFA5 MYL12A DEF8 ETFA NASP PCNA RPL26 PTS RPS10 NDUFB3 HSPD1 CMC2

Column: 13287_2024_3706_MOESM1_ESM.pdf-24-LGALS1
Genes (55): NUDCD2 CLTA SLIRP NAE1 MAGOHB DGUOK MRPS12 CBR1 GTF3A LSM7 GNG5 EIF6 RPS9 SEC61B MRPL34 SNU13 COA4 MYL6 TRIAP1 SNF8 SOD1 ARPC1A COPE DPY30 RRP36 MED10 BCAS2 MRPS26 ANXA1 TCP1 VBP1 TAF9 EXOSC3 RPL6 TXNL4A MOB4 NUDT5 MRPS23 RPS3 CCT3 CAMTA1 PLIN3 ETFB COX4I1 H3-3A ADRM1 POP7 TIMM10 RPS26 COX5A SNRPD2 EXOSC8 SUMO2 TK1 GCSH

Column: 13287_2024_3706_MOESM1_ESM.pdf-25-SIVA1
Genes (55): G0S2 PSMG1 RPS3A RPS13 RPL14 NDUFB4 SNRNP40 CIAO2B MRPL20 METTL5 BANF1 ESD ARL3 MRPL52 RPL3 ECHDC1 RPL15 ACP1 UQCRB SCAND1 HAT1 RPL26L1 MRPL42 CHCHD1 RPS24 TALDO1 SAP18 SNRPC CYCS RPL5 TAGLN2 LSM6 RPL8 FIBP MICOS10 TXNL1 RPL22L1 DDX39A RPLP0 UQCC2 TWF2 TUBB HNRNPH3 NAA20 THOC7 CAVIN3 NOL7 POLD2 MRPL28 UQCRFS1 LSM4 YWHAQ PAICS MRPL27 HNRNPDL

Column: 13287_2024_3706_MOESM1_ESM.pdf-26-COPS6
Genes (55): UBE2I TXNDC9 VDAC3 PDCD5 ATP5PF UBE2M DYNLT1 MZT1 NDUFS6 PHB1 MRPL14 KPNA2 H2AX DNAJA1 GLRX2 MRPS18C MRPS34 ITGB1BP1 DCAF13 PSMA2 PRMT1 MRPL40 PSMC6 EIF3I HNRNPA1 RSL24D1 UBE2T HNRNPA2B1 ZWINT TXN RPL27 SUMO1 ARPC3 PSMC5 SKP1 APRT KRT10 MORF4L2 NDUFS5 NDUFB6 SRSF2 NUDC UBE2N HMGB3 RPS7 MPG RPS19BP1 BAX MAGOH NDUFB8 MRPL11 HIKESHI ALYREF DYNLL1 HPRT1

Column: 13287_2024_3706_MOESM1_ESM.pdf-27-NACA
Genes (55): MALSU1 PSMA1 PARK7 EBNA1BP2 UBE2V2 TXNDC17 ENY2 SNRPF HMGA1 NNMT POMP PSMB5 H3-3B HMGB1 MRPL18 CENPX AP2S1 EIF4EBP1 DCUN1D5 PSMD8 VPS29 S100A4 CCT8 TMEM158 CLIC1 PPA1 IFT25 RPA3 LSM2 CCT5 GTF2A2 YBX1 MRPL47 ATP5MC1 MRPS15 GSTP1 SNRPA1 PRELID1 ILF2 AK6 BIRC5 RPL24 S100A16 NUDT1 RBX1 NDUFB10 H2AZ2 CACYBP MRPL36 MARCKSL1 LSM5 PRDX2 DUT AURKAIP1 NT5DC2

Column: 13287_2024_3706_MOESM1_ESM.pdf-28-MRPS6
Genes (55): HMGN1 PPP1R14B SUB1 SRSF9 SNRPG PSMB7 TRMT112 ERH SLC25A5 CCNB1 UBB LSM3 SNRPD3 PSMA5 TYMS PSMB3 GAPDH GNG11 PPIA GADD45GIP1 PSMB2 PSMA4 NDUFAB1 MRPL13 DTYMK NPM1 PLAU ENO1 RTRAF PSMB6 PFDN2 UBE2L3 SF3B6 GLRX3 MRPL51 TUBA1C NQO1 SNRPE NDUFA12 TPRKB MRPL22 HMGB2 STRAP MCTS1 TUBA1A PTGES3 LDHB SSBP1 ATP5F1C PSMA7 EEF1E1 CDKN3 EIF5A STOML2 ATP5MC3

Column: 13287_2024_3706_MOESM1_ESM.pdf-29-RAN
Genes (38): TUBA1B PTTG1 CHCHD2 SRSF3 MRPL15 SRSF7 HMGN2 SRP9 SNRPB RANBP1 CKS2 MAD2L1 CXCL6 C1QBP PCLAF SRI CENPW TPI1 NME1 RBM8A PSMA3 H2AZ1 JPT1 UBE2C CKS1B SNRPD1 STMN1 HSPE1 UBE2S TUBB4B NDUFV2 GSTO1 PSMB1 LDHA PTMA FABP5 PRDX1 MRPL17
